Paper: PMC7604503
Source: Rummagene, which extracts columns of genes from supplementary tables. Genes are given as human symbols even where the study used another organism, and not in the table's order.

Column: pnas.2003086117.sd03.csv--Entrez_Gene_Symbol
Genes (27): ATAD2, ATAD2B, BAZ2A, BAZ2B, BPTF, BRD1, BRD2, BRD3, BRD4, BRD7, BRD9, BRDT, BRPF1, BRPF3, BRWD1, CECR2, CREBBP, EP300, KAT2A, KAT2B, PBRM1, SMARCA2, SMARCA4, TAF1, TAF1L, TRIM24, TRIM33
